Paper: PMC11184770
Gene lists read by software from the paper's tables and supplementary files (Rummagene). Names were converted to human gene symbols, whatever the organism studied; row order is not kept.

Column: 12864_2024_Article_10409.nxml-Table_2-Gene_Symbol
Genes (69): ACSS1, AFAP1L2, AKAP13, ALKBH8, ANAPC16, ANKS1A, APMAP, ARLN, ARRB1, ATXN3, C14orf119, CD84, CEP72, CHST11, COG4, COX15, CPNE1, CPSF2, CYBRD1, CYP11B1, CYP2U1, DENND4B, DYNC1I2, E2F1, EIF2B5, EIF3C, EPC2, EPG5, ERCC6, ESRRB, FANCM, FBXL18, GATAD1, GDPGP1, GEMIN5, GIMAP4, GP9, GRB10, GSAP, GTF2H1, GTF2I, HHIPL1, HPR, KCNQ2, LIPN, MAT2A, MED4, MMS19, NLRC3, PGM1, PGM2L1, PLCB2, PLCG2, PWP2, PXMP4, RAB40C, SNRNP35, SPHK2, TGFB1, TRAF3, TTF2, USP37, UVRAG, VN1R1, YIPF4, ZNF701, ZNF773, ZNF780A, ZSWIM7

Column: 12864_2024_10409_MOESM1_ESM.docx-1-Joint_significant_genes
Genes (12): ARHGAP17, GRAMD2A, GTF2E2, PKP3, R3HCC1L, SLC14A1, SRRM4, TMEM201, TNFRSF11B, UBXN11, ZNF300, ZNF510
